Paper: PMC10586200
Source: Rummagene, which extracts columns of genes from supplementary tables. Genes are given as human symbols even where the study used another organism, and not in the table's order.

Column: ddad132.nxml--Name
Caption: IFT81, IFT22, IFT52, IFT27, IFT56, IFT46, IFT88, IFT57, IFT20, IFT80, and IFT70A (Fig. 6A, **Table 1**)  Summary of IFT74 protein interactors enriched by anti-FLAG IP. RAF1, control RAF1 vector; FL, full-length IFT74; M41, M80, and M121 indicate N-terminal truncation mutant constructs. Grey boxes with n.d. indicate not defined, i.e. proteins that were not enriched at levels detectable in enough replicates in the experimentsIFT74IFT172IFT20IFT22IFT27IFT46IFT52IFT56/TTC26IFT57IFT80IFT81IFT88TTC30A/IFT70A
Genes (11): IFT20, IFT52, IFT57, IFT22, IFT80, IFT74, IFT81, IFT46, IFT27, IFT88, IFT172

Column: supplementary_table_s2_ddad132.xlsx-20230328_IFT74_all_volcano-T_Gene_names
Caption: Sanger sequencing. PCR primers available on request, genomic deletion breakpoint primers are listed in **Supplementary Material, Table S2**  Click here for additional data file
Genes (1041): PDCD5, TAB2, SFXN1, BUB3, CLIC4, RPL37A, WDR26, COPZ1, CNN3, SNRPD1, WDR5, PRDX5, UBQLN1, RPS19, RFC4, MRPL21, RBM14, NAP1L4, LRRC59, COPE, LAP3, XPO5, ANKFY1, KCTD12, PTMA, UQCRB, PAK2, CS, MTPN, SNRPD2, SUN2, MAST4, ALDH9A1, GEMIN5, IGF2BP2, TMED10, DNAJC8, ATAD3A, PYGL, SATB2, SERPINH1, IPO5, AIMP1, PPP1CC, SKIC8, CAPZA1, HSPH1, RNPEP, IARS1, RAF1, HNRNPA0, ECI1, MRPL38, AKR7A2, ACTN1, SLK, MRPL15, UQCRC1, EEF1D, PHGDH, MRPL19, CAT, HSP90AA1, MRPL23, AKR1B1, IFT22, CTH, PSMC1, ACTR1B, EIF3E, MRI1, IFT70A, TPR, DCTPP1, PRPF6, DNAJC7, CAMSAP3, COPB1, COPB2, STK38L, XRN2, CPSF1, NDUFA8, DARS1, GDI2, MRPL48, P3H1, MARCKSL1, USO1, PCNA, HNRNPA3, SYNRG, SUB1, TPT1, KHSRP, RPS2, MRPL9, SF3B5, PSMD8, PLAA, PGP, ACTL6A, PSMD7, TPM3, GID8, PSMD4, MYBBP1A, LSM2, MTHFD1, SLC4A1AP, PPP1CB, HSP90B1, RPL27A, CALR, TJP2, CNOT12, CBS, DUT, MRPL53, SRP68, CSTB, CPVL, HADH, LRRFIP1, VDAC2, U2SURP, RAB1A, FAU, NSRP1, CHORDC1, ATXN2L, RPSA, NARS1, CSRP2, DDX39A, RPS16, EIF3M, CACYBP, YWHAE, ATP5F1D, DNAJB1, RPS6, RPS24, COPA, SMC2, AIFM1, ZYX, LTBP1, DDX23, ALDH7A1, LSM8, RPL11, YWHAB, YBX3, PRPF31, SMN1, CRKL, ILF2, PABPC1, PSMA4, DCD, SND1, HDX, RANGAP1, RPS9, SH3BGRL, PHB1, SDHA, STRAP, VDAC1, IGF2BP3, CDO1, MCM3, MTA1, CCDC88A, PABPC4, PPP2R1A, FKBP5, PFDN2, TAGLN2, EIF4A1, PRPSAP2, PSMD6, KPNB1, NAA15, RPL35A, VPS35, TAB3, SSBP1, ELOB, HNRNPR, UCHL5, VAT1, MRPS23, PSMD13, SNRPA, FLNA, FKBP1A, UBE2M, CA2, MOB2, BCAP31, DNAJA1, SLITRK5, RPL23, EFTUD2, HSP90AB1, RPL22, RPL29, MYL6, U2AF2, TCOF1, XRCC5, TNRC6B, RUVBL1, ACTR3, CCT3, PM20D2, PDIA4, ATP5F1B, PFAS, RBM25, MAT2A, GADD45GIP1, RPS23, WARS1, SERBP1, HDDC2, CCT2, EIF3D, LRPPRC, SF3B1, PTGES3, PLRG1, ATXN10, AHCY, HNRNPUL1, SF3B4, TIMM13, HNRNPH2, KRT2, IFT80, SEC22B, TUBB2A, XRCC6, IPO9, ELOC, EEF1G, HACD3, CORO1C, CCT7, ZC3HAV1, PGAM5, MAX, PNP, KHDRBS1, DLD, SNRNP200, MRPL50, TFRC, AARS1, SSB, RPL21, ACTR2, RPL6, DNAJA2, CLNS1A, CD99, RPS5, MRPL47, ADSL, NCAPG, EIF3F, MRPS18A, PRPF19, ATP5MG, IVNS1ABP, LUC7L2, GGCT, S100A9, RPS15, ACBD3, IRS4, SKP1, NUTF2, ACADM, IFT27, MAP4, TXLNG, XPO1, IFT81, FUBP1, FEN1, RPL18, TPM4, EIF3J, RPS3, SART1, MRPL43, ACAT1, MRPL44, GOT1, HNRNPC, PSMA6, RPL26, IFT46, SF1, DSP, DDX39B, PPM1G, IMPDH2, MRPS7, ACTR1A, RANBP10, PRKAR2A, FLII, FAM120A, USP7, MCM4, RPA1, H1-10, PRKDC, PDAP1, WDHD1, HSD17B10, PARP1, CKB, CASP14, EIF4B, SPAG9, MPST, ALDH18A1, VCP, CAPZB, MRPL49, PABPN1, RPL5, MRPL2, PPIH, RTN4, MRPL54, DLAT, LRRC47, PDHX, HSD17B4, KLC2, CKAP5, SUPT16H, ARHGAP21, PGAM1, TUBB4B, EIF3B, PSMD2, HNRNPDL, RPL12, ATP5IF1, SF3B3, NUDC, MRPL24, SLC25A3, COXFA4, CDV3, SRPRB, MIF, HSPA4L, EMD, IPO7, MSN, TARDBP, PYM1, TRAP1, RCN2, TCP1, EIF4E, TXN, HNRNPF, ASNS, ARHGDIA, GLUL, IPO8, HSPD1, PGM2, CLASP2, IFT57, STMN1, PPAT, NSF, PRMT5, SRP9, MCM5, MARCKS, RPS13, PGRMC1, GSPT1, FABP5, G6PD, EPB41, IGF2R, ACLY, APEX1, SRM, PSMD11, EIF3G, MAP2K2, ANXA5, ENAH, EIF3L, SRP14, SBSN, ATP5ME, WDR17, PSMC3, PCGF6, GOLGA3, PSMB7, RBM17, DBN1, FRYL, LMO7, ALG13, IFT74, DHX15, PFDN1, SNRPA1, PRKAR1A, YWHAH, DSG1, EIF2B1, DDX5, LTA4H, CSTA, RAB7A, PRDX3, RAD23B, CNOT9, TTC1, SRSF1, ATP5PO, YTHDF2, MAT2B, DTNA, MAP3K7, IDH1, LSM3, UCHL3, DYNC1I2, EEF1B2, CYCS, CLPB, SERPINB12, GMPS, AKAP11, CSDE1, H1-4, TIMM50, NAXE, RPN1, MRPL18, RPS28, ATP5PD, RPL31, EIF3A, PTS, CAP1, MYH10, SF3B2, CLTC, PARK7, NPM1, EXOSC7, RPL7A, EIF3H, ETFA, PPP5C, RPN2, DSTN, TNPO1, CCT6A, CDC42, HNRNPL, SUGT1, H1-2, TMOD3, ARL3, RPL19, SLC16A1, UBE2L3, BLMH, PSMB4, CAPZA2, EEF1E1, CAPNS1, PRPF8, LYAR, DAD1, RPL14, CHLSN, E2F7, SNRPD3, PIP, AHSA1, SARNP, RFC2, CPSF2, PRDX2, PSMD12, SMC1A, KPNA2, DDX42, GCN1, EPRS1, MRPL4, MRPL14, BTF3, PSMB3, HMGB2, RCN1, MDH2, DSC1, FASN, ACTN4, RACK1, KRTAP11-1, PRPF4, PSMC4, UBE2K, MRPL12, MCM2, SMC4, HDAC6, CAD, MAGOHB, HNRNPU, CDC37, PRDX6, DDX20, HUWE1, MATR3, MYH9, SOD1, PA2G4, TOP1, TACC3, CLIC1, ERLIN2, TUFM, MT-CO2, HAT1, AZGP1, FKBP4, G3BP2, DPM3, RAD50, RBM39, ABLIM1, AP2B1, TET2, RARS1, EDC4, DCTN2, FLNC, ZRANB2, RPS20, SMARCE1, GDI1, EXOSC6, IMMT, CBR1, EIF3I, ACO2, MYCBP, EZR, SPINDOC, HSPA1A, DCTN1, IFT88, IQGAP1, ARCN1, PURA, EXOSC8, ARPC4, ACTG1, GART, HADHA, TIMCC, BOLA2, OAT, OTUD4, NUDCD2, BAG2, SRSF6, CALM1, SSRP1, PSMB1, SLC3A2, LARP7, USP15, OLA1, TBCA, YWHAQ, PRPS2, TXLNA, DENR, SFPQ, PSMA2, HNRNPK, PSMA1, DDX21, ERH, DIS3, BCLAF1, ALDOC, ELAVL1, EIF2S1, HSPA5, NAMPT, PPP4R3A, LDHA, RPS12, RPL17, MTREX, EIF4G1, ETFB, ACOT7, RPS27, PRDX4, CTTN, CSE1L, RAB5C, EDF1, RPL24, SPTAN1, LARS1, SRPK1, NME1, EPB41L2, SGTA, CARM1, UQCRC2, SF3A3, TKT, MTDH, MRPL37, PSME3, MAP1B, PLS3, KRT6B, MRPL1, GSTO1, EEF2, ABCF1, UBAP2L, PYCR1, CTBP2, COPRS, TRIM28, PKP1, ARG1, NASP, PTBP1, MAPRE1, SNRPB2, CTSD, ALDOA, GLOD4, LARP1, PHF5A, SYNCRIP, WDR77, RPL7, SRSF3, FLNB, SEC13, THOC3, OBI1, RPL9, BSG, EPB41L3, SLC7A5, UCHL1, CLTB, RPL4, IFT52, RPS8, CKAP4, ARMC8, RPL34, HNRNPAB, LUC7L3, SPTBN1, ADD1, PSMC6, RPL30, CHCHD3, TARS1, STOML2, PRPSAP1, CKMT1A, RMND5A, PI4KA, SSR4, HDLBP, LSM14A, PDCD6IP, MDH1, KCTD5, PTMS, PSPC1, CDKN2A, RPL15, PPA1, IFT20, HMGB1, DDX1, PSMD1, HNRNPM, ATP5F1C, NACA, CDSN, EXOSC10, OGT, CCT4, FARSB, GANAB, PRPF40A, DHX36, MRPL22, GLRX3, MRPL11, THRAP3, UBA2, VIM, DYNLL1, CDK9, RANBP9, STUB1, SMARCA4, GLO1, ILF3, STIP1, KTN1, MRPL3, GSR, NUCLEOLIN, EWSR1, DHX9, AGO2, AKAP8L, HOMER1, SUMO2, MRPL58, SLC25A5, SNRPE, PPM1B, PSAT1, ROCK1, CCT5, ANXA6, LONP1, MTHFD1L, ATP2A2, KIF5B, CAND1, RPL27, HSPE1, CHERP, AP3B1, RPS3A, CCDC88C, CCT8, MTA2, PEBP1, DNAJA3, GAPDH, APRT, PGD, PSMC2, PPIL4, AAMDC, USP9X, PHB2, PRPF3, AKAP12, HNRNPA2B1, CDC5L, CTPS1, SF3B6, ACAP2, PCNP, PSMB6, ERP29, MGA, TCERG1, TTLL12, TUBA1C, NCAPH, SPAG5, JUP, TPI1, MAEA, XPOT, CNOT1, PCMT1, CALU, DDX46, HPRT1, RPL10, VARS1, FXR1, GATAD2B, RPS15A, PSMA5, TUBB6, SPIN1, CBX3, PSMA7, GOT2, PGRMC2, PRRC2C, RPLP2, RPS14, PSMD3, DHX38, RPL35, PPIA, TMPO, MRPL41, SMARCC1, ATIC, PSMB5, TAF4, PCBP1, TOMM22, PFN1, PHF6, PUF60, DYNC1H1, PSMA3, RTCB, KPRP, TUBA1B, NUP93, TXNDC5, EEF1A2, HNRNPD, PAFAH1B1, VAPB, EML4, LDHB, RPL13, MRPL16, TFG, NONO, USP5, TUBB4A, PRRC2A, RPL8, HTATSF1, P4HB, RBBP4, AHNAK, ETF1, POLDIP3, PPIB, NSUN2, ESYT1, TAB1, YBX1, CHD4, MYCBP2, KPLCE, ATP5PB, DDB1, COPG1, RBM10, PLIN3, PKM, PRDX1, NCAPD2, HDAC2, PDS5A, PFN2, EIF3K, MCM6, DYNC1LI1, PDLIM1, DDX17, SNRPF, COPS4, TUBB8, HCFC1, IFT56, CNOT2, DRG1, PGLS, RPL28, CCAR1, PPP2R2A, PAICS, SH3GL1, NDUFS3, RPL18A, PSMC5, HSPA8, SRSF11, RPL3, RPLP1, VCL, PDCD4, TLE3, MRPL39, CLPX, FHL1, AMOT, PRKCSH, PRMT1, PGK1, NUDT21, ZC3H11A, RPL38, IFT172, GPI, POLR2H, ATP1A1, H4C1, RBX1, HADHB, PDHA1, PDIA3, KARS1, LAMP2, PSMD14, MCM7, DLST, SRRT, RPL23A, PRPS1, SLAIN2, YWHAZ, RBM8A, GTF2I, STK38, YARS1, GIGYF2, ADRM1, AKR1A1, RPS25, HYOU1, SPTBN2, EIF2S2, RPS18, HSPB1, DCXR, NUDT5, HSPA9, DIABLO, HINT1, RDX, RPS21, RUVBL2, DDOST, HSPA4, FKBP3, TLN1, PDIA6, TSR1, FUS, RPS11, HNRNPH1, PICALM, DOCK7, CFL1, TUBB, ATP5F1A, RBBP7, YWHAG, RIOK1, WDR1, SRSF7, AK2, ANP32A, MEPCE, RPL10A, CFL2, HARS1, DNAJB11, SRRM2, ENO1, DPYSL2, ALDH2, RPL32, ADH5, RCC2, RIF1, EIF4H, UBA1, NAP1L1, SF3A1, SRP72, DNM2, SRSF2, IDH3A, ALYREF, RPS4X, CD2BP2, RNH1, AIMP2, MRE11, NKRF, SRI, EIF5B, PDHB, EIF4A3, KIF11, RAN, SEC16A, ACAT2, CPSF6, HDGF, SHMT2, IGF2BP1, MAD2L1, PSMB2, GSTP1, CLTA, CCAR2, ABCE1, MRPL40, RPS7, CANX, RPL13A, SLC25A6, FH, TALDO1, RPS29, C1QBP, PSMD9, CDK1, DFFA, RANBP1, CPSF7

Column: supplemental_data_2nd_revision_cleaned_ddad132.docx-0-Gene_ID
Caption: sequencing (NGS) as described before (36,37) with filtering using the gene panel listed in **Supplementary Material, Table S1**  Click here for additional data file
Genes (320): DRC9, RPGR, CATIP, LRRC56, CFAP44, CFAP45, ODAD4, CFAP221, ZBBX, NPHP3, AGBL2, WDR35, TMEM138, DYNLT2B, KIFAP3, DYNC2I1, PROM1, NPHP1, FANK1, RFX2, DNAI4, RFX3, GLI3, GLIS3, DNAAF5, NEK2, AK8, CFAP157, FOXJ1, PIBF1, MLF1, CFAP73, CAPS, CCDC39, KIAA0586, PIH1D2, DDX59, EPB41L3, CEP290, EVC2, CYB5D1, MDH1B, CCP110, ODAD2, DYNLL1, RSPH1, LBR, RSPH4A, CCDC18, DYNLRB2, IFT88, CFAP100, RSPH10B, TUBB4B, SPAG17, CEP164, WDR19, DNAAF10, IFT43, WDR1, SMYD2, ZMYND12, ANK3, SPAG6, IFT56, TAPT1, SPAG16, TEKT2, IFT74, TTLL9, MUSTN1, DNAH17, SPAG9, DYNLT1, MUC1, CFAP161, DNAI1, DNAH12, DNAH3, LRRC23, RABL2B, NME5, MNS1, DYNLL2, CCDC24, RABL2A, ZIC3, CIMAP3, SPAG1, TEKTL1, MORN2, CEP104, DNAH6, INTU, SBDS, RUVBL1, STK36, CFAP410, RAB36, DDAH1, DNAH7, CES1, CFAP298, TTC28, HNF1B, CFAP52, CFAP58, IFT57, SMC1A, CFAP46, CFAP300, MAPRE3, DNAI3, BBS5, INPP5E, CFAP57, MKS1, TUBA1A, KIF7, MCIDAS, CCDC191, C20orf96, ROCK2, SDCCAG8, SAXO2, STOML3, RSPH14, DRC3, ARL13B, EFHB, DRC7, ACVR2B, TPPP3, MPDZ, PLEKHB1, IFT81, ZMYND10, CEP83, DRC2, IFT140, C22orf23, CFAP43, ANKS6, DNAJB13, OSBPL3, KIF27, ROPN1L, SPATA7, SPATA18, MAPK15, IQCB1, CCDC78, WDR38, ODF2, SPA17, CFAP36, SPEF1, CEP126, INVS, DAW1, POC1B, DBH, CCDC170, EFCAB6, DNAAF3, ODAD3, GALNT11, TMEM107, DRC5, PIH1D1, CAPSL, B4GALNT3, TCTN1, HYDIN, TMEM216, DNAH10, NPHP4, DNAH14, IFT122, DNAH5, CFAP263, CFAP206, IQUB, TTLL1, DYNC2H1, MORN3, ULK4, CFAP126, TMEM237, UMOD, TBC1D32, ANK2, CCNO, DNAAF6, MAPK10, TMC5, NEK3, IFT22, CFAP53, NEK8, LRTOMT, CFC1, NUP188, C2CD3, NME8, LRGUK, NCALD, PPP1R42, DNAAF4, TTC21A, CETN2, CEP19, RSPH10B2, BTBD16, NME7, KIAA0753, DNAH2, TOB2, DNAH11, MTTP, CFAP299, CCDC74A, BBOF1, DPCD, DNAL1, MAK, GOLGB1, CFAP70, DNAI2, KNDC1, RPGRIP1L, OFD1, TCTN3, TTC12, C3, DNAAF1, ALPK3, ODAD1, DYNC2LI1, RSPH3, DNAAF11, PDE6D, GDF1, MACF1, TEKT4, SPATA17, CEP120, DAB1, ENKUR, EVC, IFT80, CFAP184, PACRG, KATNA1, SPEF2, DRC4, DNAAF19, GLIS2, RSPH6A, AK7, CFAP97, TEKT1, DYNLT5, CSPP1, CFAP251, DNAAF2, CFAP54, CEP41, C21orf58, KIF17, EFHC2, ZNF423, RSPH9, NEK11, SPAG8, IFT172, SLC16A7, DLEC1, TMEM231, C11orf65, EFHC1, CFAP91, CC2D2A, CFAP65, KATNAL2, TTLL3, CCDC40, TCHH, RUVBL2, DNAH9, TMEM67, GLB1L2, LRRC34, ENKD1, NODAL, DCDC2, TCTN2, KIF24, IFT27, DZIP1L, PCNT, AHI1, CFAP61, DNAH8, DNAI7, DRC1, CCDC180, TSNAXIP1, CPLANE1, DNALI1, TTC21B, DYNC2I2, NEK1, TTC29, MASP1, ATXN1, DNAH1, COL7A1, CRELD1, LTBP1

Column: supplemental_data_2nd_revision_cleaned_ddad132.docx-2-Protein
Caption: sequencing (NGS) as described before (36,37) with filtering using the gene panel listed in **Supplementary Material, Table S1**  Click here for additional data file
Genes (6): DNAH5, IFT81, IFT88, GAPDH, IFT74, DYNC2LI1
